Source: Rummagene, which extracts columns of genes from supplementary tables. Genes are given as human symbols even where the study used another organism, and not in the table's order.

Genes (36): ADAMTS9, ANK1, ANKRD55, AP3S2, ARAP1, BCAR1, BCL11A, CDKAL1, CILP2, FTO, GLIS3, HHEX, HMG20A, HNF1A, HNF4A, IGF2BP2, JAZF1, KCNJ11, KCNQ1, KLF14, KLHL42, MC4R, NOTCH2, PRC1, PSMD6, RBMS1, SDHAF4, SLC30A8, TCF7L2, THADA, TLE1, TP53INP1, VPS26A, ZFAND3, ZFAND6, ZMIZ1
Column: v1.xml-Table_2-Unnamed_1

Paper: PMC4225163
